Paper: PMC10819114
Gene lists read by software from the paper's tables and supplementary files (Rummagene). Names were converted to human gene symbols, whatever the organism studied; row order is not kept.

Column: CTM2-14-e1521.nxml-TABLE_4-Enzyme
Genes (6): AHCY, TYMS, DHFR, MTHFR, MTHFS, DNMT1
